Paper: PMC5987694
Source: Rummagene, which extracts columns of genes from supplementary tables. Genes are given as human symbols even where the study used another organism, and not in the table's order.

Column: bonejointres-07-362.nxml--Gene
Caption: type III collagens, matrix metalloproteinase-2 (MMP-2) and tissue inhibitors of matrix metalloproteinase (TIMP)-1 and -2.(**Table I**)  Primer sequences used for polymerase chain reactionNOX1NOX4Type I collagenType III collagenMMP-2TIMP-1TIMP-2IL-6GAPDH
Genes (6): GAPDH, IL6, MMP2, NOX1, NOX4, TIMP1
